Gene lists read by software from the paper's tables and supplementary files (Rummagene). Names were converted to human gene symbols, whatever the organism studied; row order is not kept.

Genes (8): GAPDH PLAT PLAU PLG SRSF4 TF TFPI TFPI2
Column: 13287_2018_936_MOESM1_ESM.docx-0-Unnamed_0
Caption: intron-spanning primers and probes (Universal Probe Library, Roche, Mannheim, Germany) presented in Additional file **1**  Table S1. Primer and probes used for RT-qPCR analysis. (DOCX 20 kb)

Paper: PMC6033237
